Gene lists read by software from the paper's tables and supplementary files (Rummagene). Names were converted to human gene symbols, whatever the organism studied; row order is not kept.

Genes (1375): NAA38, ATP1B3, SRSF11, RSBN1L, RAB27A, CTCF, NOP56, PUM1, PPP2CA, COPB1, SNRPB2, SLFN5, WAC, HERC1, ITGB7, MT-ND1, CCDC69, MTDH, SHOC2, ANKRD44, CDIPT, PLAC8, PABPN1, YY1, DHX15, PUF60, PA2G4, MTMR14, SYNCRIP, TVP23B, CAST, RAP2B, YIPF4, CPNE1, SRP9, PHYKPL, MBD4, SMC3, PTPN6, TIAL1, VAMP5, HLA-DQB1, TPM3, EIF4G2, ADD3, PSMC6, PTPN1, PTBP3, ARF1, TNFRSF1B, FPGS, MT-ND6, CD55, SLTM, EOMES, PRR5L, EIF2S2, PLEK, PRPF38A, ISG20, SNAPC5, UBE3A, SLC2A3, VAMP8, LAMP1, RTCB, MPHOSPH8, PYHIN1, RNF11, GNLY, MT1F, RGS19, NCBP2, USP47, CANX, RPS14, MZT1, TMF1, SMG1, PTPN7, SAMHD1, HMOX2, CORO1A, RPS7, MIA3, ITSN2, UBQLN1, PNN, MAGOH, SFT2D1, IFITM3, TNFRSF1A, RASA3, CORO7, NKTR, RPL19, DDX27, GIMAP6, S1PR1, S1PR5, PTPRC, HNRNPA0, TRPV2, ZBTB1, SCP2, ZFAND3, TAPBPL, SLC38A1, MORF4L1, CD3D, NOLC1, PNISR, SMNDC1, DDX39B, PPP1R18, NIN, SASH3, MAPRE1, SLC38A10, PRRC2B, ATF1, SECISBP2, CCT5, MACF1, ORMDL1, CCT2, DOCK2, CCNL1, PPIG, GTF2I, STAG2, SUMF2, RPL23A, WASF2, NOC2L, RSRC1, NIP7, MZT2B, PARP1, UBA1, PTMS, CD247, PTPN4, RAD23B, PPP6R3, COMMD3, U2SURP, MOB1A, MICU2, SMARCA2, RNF216, BTN3A2, GNAI3, TUBB, CNOT8, WNK1, CREB1, ITFG2, NUCLEOLIN, G3BP1, PRPF38B, RPS3, CNN2, CYLD, BBX, VPS26A, ATP2B4, LSM6, ASB8, XCL2, MED28, LRRFIP2, PLEKHF1, PFDN2, WAPL, IKZF3, HNRNPL, HSP90B1, RPA2, ERH, TNKS2, VRK3, CEP78, ALKBH5, ACO2, VHL, NACA, IDH3B, FCGR3A, STAT4, CDK13, ITGB1, DDX23, RRP1B, FKBP1A, WDR82, KLHDC4, SRSF8, SRSF4, IER3IP1, ACLY, COMT, LMBRD1, SFPQ, HNRNPA3, ARHGEF1, PSD4, ATP2B1, CREBRF, CTSS, PARP15, PCSK7, LSM14A, IVNS1ABP, ITGB2, KPNB1, TKT, ACTB, ADD1, SNAP23, HNRNPH1, YWHAZ, ARL2BP, SAFB, PRP4K, UBE2N, PSMA4, ATP11B, RIOK3, DDT, DOCK8, TGFBR2, ZNF638, ADAR, ATP6V1D, PUM2, MAGED2, ARFGAP3, EIF3A, DENND2D, CNTRL, ARPC5L, MACROH2A1, SMARCC1, TAF15, NCOR1, LGALS1, ERVK3-1, PPP2R5E, RPL7A, CHD1, PSMA6, MAT2A, RAB1B, CNIH4, MCTP2, JAK3, ZFAND6, SMCHD1, GZMK, AGGF1, XRCC5, LY75, HSD17B10, TGS1, G3BP2, RPL27A, TFDP2, ARHGAP30, CCPG1, CHST12, ARL5A, FNTA, SAR1A, CYB5B, TMEM43, DCAF8, CD226, IL2RG, ANXA2, PJA2, SSBP3, MLX, YWHAE, PRF1, RICTOR, ARAF, DPF2, KLF12, PFDN6, ANP32E, PLP2, ZNFX1, HLA-F, BAZ1A, TSPAN14, INSIG1, RAD50, ENO1, DIP2A, C11orf58, DUSP2, SRSF1, SRPK1, FRYL, PRMT2, PSENEN, SYNRG, NRDC, UQCR11, LAMTOR5, HP1BP3, DAXX, SELL, EIF4A2, ELOVL1, SEC63, MYL12B, HARS1, ZRANB2, CLK1, TTC38, ERAP2, PLEKHB2, SDHA, PIM1, UBC, FDPS, PPM1G, CTSC, HLA-DQA1, BRD4, MAN1A2, MTRFR, HLA-A, CPSF6, RORA, STARD3NL, ODF2L, BCAP31, PCMT1, PIK3CD, RAB37, MRPL51, C14orf119, DDX24, FUS, TERF2IP, CDC40, RPL15, GOPC, STARD3, PHAX, ANKHD1, CHMP5, PPP2R1A, NEMF, TMX1, TBC1D10C, PAIP2, CASP8, ADSS2, DNAJC8, INPP4A, EPC1, RPL38, ERGIC2, BSDC1, PRPF40A, RSBN1, CHD2, CHMP1A, LCP1, HCST, RPL41, LRP10, TMC8, PCMTD1, EIF2AK2, TMEM165, TMED9, FKBP5, MIDN, GTF2A2, CDK17, ARHGEF2, CISH, PGK1, KAT6A, PPP1R12A, SPATA13, USP14, EXOSC1, DNAJC7, RNPEPL1, XRN2, C1orf174, FNBP4, PDCD4, MTF2, CDC42SE1, TAF1D, TPP2, ISG20L2, CCNH, MLEC, GIMAP2, TPR, ANKRD10, USP15, EIF4E, ARAP2, GSTO1, KMT2C, MTG1, ARL6IP1, RNF149, SKP1, MTIF3, SH3KBP1, AASDHPPT, PPDPF, SNRK, SMC1A, ZNF292, OFD1, CD5, TACC1, USP28, IL7R, SAFB2, STK38, CHD9, CTR9, ACIN1, SLA, DNAJB14, ARID1A, GBP1, FUNDC2, SPG7, ARID4A, PNKP, PTPRE, HSPA5, TCEA1, SLC25A38, PPM1K, VASP, IFT25, DUSP1, TMCO1, USP11, PSMD13, COPS8, CD96, RB1CC1, TIPRL, FAM111A, IFI6, EPRS1, STK25, RBBP7, PREB, BLTP1, NUCKS1, CHURC1, RPS12, APOBEC3C, RASA2, RBM5, RFTN1, PSMB3, TMBIM4, NSL1, PDIA4, TMOD3, RAB11B, GPATCH8, UBE2G2, FCMR, SETX, HNRNPAB, SCAMP3, KLRB1, USP34, BIRC6, PRKCSH, REL, RECQL, VEZF1, DNAJA2, SPTAN1, IER2, TBX21, RFC1, GLO1, SPPL2A, CD48, CFL1, ZFAND5, GNPTAB, PTGES3, COX20, KLRK1, RHEB, FOXN2, BHLHE40, SNX6, KRR1, ZNF22, DIAPH1, TMED4, SBNO1, API5, PCM1, BRWD1, SRRT, UBQLN2, IP6K2, TNIK, RAP1A, ILF3, PPP2R3C, ECHDC1, CORO1B, ATM, CD244, RHOA, UBE2E3, MAP2K1, FBXO9, SLAMF7, ARHGEF3, ZNF276, ERN1, PET100, ZC3HAV1, CRIP1, PPM1B, METAP2, NPEPPS, CTSW, TGOLN2, NDFIP1, RPS29, TMED2, HMGB1, PPP1R15A, FGR, ALDH9A1, MAT2B, SYNE1, HNRNPR, DNAJB11, SREK1IP1, RAB1A, MCTS1, PURA, SERINC1, SEC61G, KLF6, DCP2, GIMAP1, TAP1, HNRNPA2B1, SETD5, EHD1, TUBGCP2, USP33, CELF1, ISY1, RPN2, ARPC1A, SFXN1, PSMA3, TRANK1, TOR1AIP1, KIF21A, RBM25, CCAR1, NUDT16L1, SNRPG, ATP6V0D1, AHSA1, ANXA6, RABGAP1L, DERL1, ITCH, MLLT6, MRFAP1, MDH1, ARGLU1, CD164, ZCRB1, FAM107B, C1orf52, ATF7IP, ARPC5, IL2RB, SAMD3, PLIN2, HBP1, OGT, RAB10, COX7C, PAK2, CD300A, IMMT, SERPINB1, LASP1, STAT3, TRA2A, JAK1, PWP1, SH3BP5, ZNF800, KIF22, MAPRE2, PCF11, WAS, ACTR1A, PARP10, LYSMD2, POLE3, MYO1F, ERP44, PMF1, CABIN1, GABARAPL2, RPS20, CAPZA2, ITM2B, ZBTB7A, RBM39, S100A8, WSB1, APMAP, PNP, RAB4B, SRPRA, C22orf39, SFT2D2, HSPA9, TC2N, FXYD5, CHCHD7, EVL, GBP4, CST3, MYLIP, CAPRIN1, MOB3A, KANSL1, ACAP1, LYPLA1, UNC50, CEBPZOS, SNRPE, SLC4A7, HNRNPF, CMTM6, PHF3, UBB, UBXN4, VPS36, B4GALT3, UBTF, TMED5, BUB3, GDI1, PDCD10, ATXN10, ITGAM, HSP90AA1, DDIT4, UBLCP1, AP3B1, SUPT16H, ITGAL, VPS4B, CD8B, ACTG1, GAB3, TYROBP, SPON2, EIF5B, SPOP, LBR, IDI1, TRAF3IP3, COX7B, GZMM, ELF1, ATP6V1E1, PSMD3, LY9, RBBP4, PRKX, RBL2, STK10, USP3, INPP5D, RTF1, UBR4, WHAMM, USP4, NT5C, ABRACL, PPP4C, CENPC, LPIN2, YTHDF2, ANXA2R, CELF2, YIF1B, YARS1, OSBPL8, PRMT1, ADH5, SP100, RAP1B, IFNAR2, SLC71A1, NIPBL, GCC2, C11orf21, BAZ2A, VPS13C, ARFGAP2, COPZ1, TNRC6B, NBR1, TMEM50B, C1D, TTC14, PPHLN1, PBRM1, CARD8, TMC6, CEP350, POLR2G, NSF, ARL6IP5, FUBP1, RNF213, RPIA, GON4L, CDK11A, CD47, ARPC4, TTC1, RSRP1, KRI1, POLR2L, ARHGEF6, PPP1CA, ZDHHC24, FDFT1, TRIP12, CLIC3, GRB2, SLC20A1, LPIN1, FLT3LG, TOP1, MPPE1, OS9, CDK4, CUL4A, CHD4, CNDP2, NR3C1, FGFBP2, GSK3B, VPS35, MCL1, NUDT1, BRD2, BZW1, DDX46, GADD45B, ETFA, RGS14, KLRC3, THOC2, STOM, IST1, NARS1, TAP2, TCP1, CLEC2D, ZNF683, RAB8A, KPNA4, HLA-E, NME4, TMEM248, SDHAF3, NSFL1C, LPXN, HM13, TOX, LRRFIP1, IQGAP1, AFF4, ACTR2, PTGER4, ZEB2, ST3GAL1, HLA-B, PITPNB, VPS26B, RPL17, MYCBP2, SUPT20H, UBA3, CCND2, UTRN, PCBP2, CPNE3, SRRM1, RBM6, RPL8, PRKD2, AAK1, TRPC4AP, OSTM1, EIF1AX, PRKCQ, UNC45A, SRSF5, LBH, PYCR2, RAB24, ACTR3, COMMD8, BBLN, SRRM2, PTGDR, CD63, TMEM109, RASGRP2, COPB2, XRN1, ARL8B, DR1, SDF2, MT-ND5, ZNF24, CDC73, QRICH1, RPLP0, DPYD, XRCC6, DYNLL1, ORMDL3, TGFBR1, VCP, NUDT5, PSMD1, RPS9, POFUT4, ARID4B, HSPA1A, CA5B, ERICH1, WDR1, NPTN, KRAS, KRCC1, PNRC2, SRP54, WIPI2, DAD1, RANBP2, CYTH4, CD46, MT-ND4L, PHF14, SQSTM1, GNPAT, M6PR, IKBKG, CCDC91, CCL4L2, MITD1, ITM2A, LAPTM4A, CAP1, HECTD1, AKAP9, RPA1, KMT2A, TTC16, WDR46, NASP, SEC11A, RAPGEF6, ATP6V0E1, ANP32A, HNRNPU, TMEM87A, SBDS, RRAGA, BATF, LYST, PPP1CC, TPT1, SRSF2, GLG1, NDUFA9, PIH1D1, LYRM2, TPP1, RCN2, STING1, FIP1L1, ING4, NCOA4, KDM4C, FAM133B, PRKACB, COX17, LONP2, DCAF7, ANAPC13, ACTR1B, TRAPPC4, LTA4H, EIF5A, SH2D2A, CNPPD1, KIF5B, ARF3, RAB11A, PPP2R2B, RAP1GAP2, TNFAIP3, CUL5, KTN1, MANF, PRPF8, POLR2C, MRFAP1L1, IARS2, TAX1BP1, SAMD9, AKIRIN1, NCKAP1L, DDX3X, STAT6, NDUFB2, DBNL, HDAC1, NEK7, CTNNB1, SMIM7, RNF181, UBE2K, NAP1L1, XPO1, SLC44A2, TMPO, NOP58, TES, TMEM183A, LLPH, ASH1L, NDUFA3, EFR3A, ARHGAP25, DNAJC1, CFLAR, CCDC167, IRF7, DEGS1, SUCLG1, PTMA, VPS4A, EIF2S3, SON, PAPOLA, ESD, VMP1, UBA2, UBR2, THRAP3, PSMD2, PRKCH, PLEKHA1, RPLP1, LUC7L2, DDX39A, HERPUD1, LMAN1, PRKCB, MIER1, MARCHF6, UBN1, ZNF207, B4GALT1, PRKAA1, FLI1, PHIP, CSK, HUWE1, ARID1B, CLINT1, MTPN, TLN1, SKA2, CD53, H4C3, NSA2, PRKDC, TBPL1, LIPA, VCL, YIPF5, CALM2, HELZ, ST8SIA4, SF3B3, NIPA2, RSF1, RAB6A, APPL1, UBAC2, FAM13B, FNBP1, LAIR2, PDCD6IP, FOXP1, GRAP2, DHX36, SYNE2, DYNLT3, SPN, PPP1R2, RBM4, KLRD1, RASSF1, EIF4G1, KDM5A, GLS, STK4, UHMK1, PSIP1, ASF1A, AFTPH, EIF2S1, ADRB2, RASGRP1, NLRC3, SET, AKAP13, SIRT7, MRPS5, STX4, TXNIP, AP1S2, PPP4R2, TPM4, COPA, ATP1A1, THUMPD1, SLC25A11, NFATC2IP, AK3, PSME3, ROMO1, TAOK3, GIMAP7, KLF2, TIMM17A, CARD16, GTF2H5, ARL6IP6, HDAC2, NDUFB6, ARHGAP15, IRAK4, IL16, FTH1, MTCH1, FERMT3, FYTTD1, TFAM, ASCL2, JMJD1C, TXNDC17, TRIM22, DYNC1H1, TMED10, SMARCC2, LPCAT1, CISD3, SEC31A, LNPEP, SP110, TMEM50A, SMU1, PHF1, HSBP1, CD74, USP8, MGMT, SERPINB9, WDR33, C19orf25, PHF20L1, GPR174, TRIM27, PTDSS1, KXD1, SEC62, SLU7, BST2, GLOD4, XAF1, CYCS, CCT3, CYFIP2, IREB2, TMA7, FGFR1OP2, PPP3CC, H1-4, DIDO1, PSMB4, TSEN15, PPID, RPN1, ARMC8, TIA1, UBE2A, H3-3A, RGS3, NGLY1, DDX6, UCHL5, RANBP1, KHDRBS1, TMX4, EMP3, OSTF1, DOCK11, EEF1D, UPF3A, BANF1, XBP1, PIAS1, MYADM, CAPZA1, ZDHHC6, ARF4, USB1, N4BP2L2, RTN3, YTHDC1, USP16, NUTF2, LENG8, PSAP, SH3BP2, EML4, POLR2I, PAFAH1B1, TUBA1A, EAPP, RBM27, ZC3H13, PBDC1, GOLGA7, PDIA6, RPL5, KLRF1, NDUFAF4, SFSWAP, BDP1, YME1L1, SSR1, RPS26, GTF2F1, IKZF1, ZAP70, NSD1, MBNL1, RPL29, ILK, RPL28, BCL11B, DEK, PARVG, NDUFA1, IL27RA, CXCR4, DPM3, CRLF3, COMMD2, PTK2B, U2AF2, CYRIB, C1orf162, KLRC4, IFI16, SPCS3, CD3G, IRF1, DDX18, RPL18A, NDUFB1, NGDN, RAB8B, PRRC2C, ST6GAL1, UQCRQ, NUP210, SEPHS2, PIN4, CDC42, CD6, HK1, AP1M1, IRF2, RPL23, TMEM167A, AIMP1, HSPD1, RPL14, MYH9, NFATC2, BAZ1B, ZNF148, EEF1B2, TUBB4B, TMEM258, UFM1, HNRNPD, C1GALT1, EIF4A1, CDK12, CIAO1, SREK1, BLOC1S4, ARL16, CCNL2, PNRC1, GZMA, FCRL6, TCERG1, MTA2, KMT2E, DENR, SH2D1A, VAPA, PPP2R5C, DDX21, LCK, ZNF106, GOLGA4, ATP6AP2, PRPF31, TMBIM1, UBL5, ADCY7, TSN, RBM33, RAD21, CBX3, PTPN22, STK17A, POLR2B, SSB, ABCF1, BCLAF1, PSMD11, SARNP, HIGD2A, ETNK1, KIF2A, SETD2, CCT8, MOB2, TMEM123, GOLPH3, SPTBN1, RNF19A, DEF6, RNMT, RAB29, PPP4R3B, USO1, APBB1IP, FKBP3, STARD7, ATRX, MOB4, RCSD1, MTSS1, LYZ, MFNG, HNRNPH2, RAB14, TAF7, S100A9, ADAM8, RC3H1, TCF25, CCDC12, TMBIM6, NCK1, YPEL3, DDB1, TTC3, CSNK1A1, NENF, TXNDC9, TAF3, HNRNPUL2, CASP4, HPS3, UBE2V2, AGTPBP1, DDX17, CX3CR1, ORMDL2, TMEM126B, DCK, VBP1, C16orf54, PPP2R2A, ISCA2, APOL6, UCP2, UGP2, VTA1, SMARCA5, ESYT1, RPL6, DHX9, ROCK1, ATOX1, NDUFB3, RNF5, TSNAX, ZFP36, GPBP1, VMA22, BPTF, PPP1R7, CAND1, SF3B1, CHD3, PPP1CB, RAB2A, CCDC82, SMS, COQ10B, ACAP2, SCAF11, GLUD1, APLP2, PRSS23, LUC7L3, PTBP1, MSL3, DPY30, RTN4, HSP90AB1, PPIH, AHNAK, VIM, NECAP2
Column: 41514_2024_185_MOESM8_ESM.xlsx-CD8_Tem-name

Genes (827): DNAJB14, SET, SNRK, FUBP1, SMARCA5, TNIK, RAF1, RAB29, RPL37A, RPL38, MCL1, DOCK10, FNBP4, ARL8B, SEC31A, SACM1L, ASH1L, RPS20, THOC2, HNRNPR, HAX1, NIPAL3, YME1L1, CST7, COPB1, ARRB2, MYCBP2, TAF7, LEF1, CLTA, RPS17, PPWD1, DCK, STK17B, GZMA, RAB6A, CHD3, NDUFA3, PDK1, TGS1, CELF2, STK4, SLC25A45, PUM2, PIAS1, VPS36, SRSF1, GRAMD1A, CTR9, CRLF3, IARS1, EEIG1, PRRC2C, PTOV1, SETX, TSPO, ARGLU1, CCNL1, KLF3, NPEPPS, SMDT1, TCEA1, GNPAT, ARHGAP15, PHF14, NCOA3, ATXN7L3B, CRBN, CCT2, RBM25, TUBA1A, TPR, PSMF1, SERINC1, PCED1B, TMC8, ACAP2, PCM1, ARPC5, MTPN, NUCB1, TMEM123, TNRC6B, SNAP23, SNRPF, PPP1R12A, GSPT1, IGBP1, EIF1AX, TMA7, PCF11, CNOT6L, SNRNP200, OXA1L, ARL2BP, ESYT1, PSMB9, EFCAB14, SLC38A2, WIPI2, NKTR, CYTH1, EIF3E, VPS26B, PGLS, SYNGR2, SON, FYRD1, STT3B, EIF4EBP2, BIN1, UBL5, WDR82, GMCL1, CAPZA2, RAC2, DDX24, BRD4, ARL5A, TRAM1, FAM107B, DDX17, RPS29, ST3GAL1, EPB41, AHNAK, USP47, SIVA1, OXNAD1, DEK, U2SURP, PHC3, GRAP2, CSNK1A1, DDX3X, PPP4R3A, CREB1, RPL41, MYH9, PDCD2, PSMB10, LNPEP, EMB, SSR2, CD48, MAPRE2, DOCK8, LIX1L, SMAD2, SLFN5, TIPRL, RPL36, P2RY8, DDX6, PRPF8, RAP1A, HLA-C, GABARAP, TMOD3, STAG2, MBNL1, PLCG1, ZNF638, CLK1, HNRNPL, EIF2S3, WNK1, DDX46, ERICH1, VHL, ARL14EP, KANSL1, PDE7A, GPBP1, ATXN2L, EEF1D, RICTOR, NOL11, RAPGEF6, NHLRC3, RBM39, NDUFA7, OGT, ANKRD11, LAMP1, PCBP2, YY1, PPP1CB, SLC25A36, UBXN4, VIM, TGFBR2, BTG1, DPM3, YPEL3, PDCD6IP, TRABD2A, UFM1, GSTK1, USP16, DEF6, LINS1, SPOP, ZRANB2, FNTA, SRSF11, USP34, BBX, LBH, AFF4, MLLT3, ARID1A, ERGIC2, AGGF1, PTPRC, PTPRCAP, TMBIM4, HLA-DPB1, TMPO, ATF7IP, TARDBP, IPCEF1, S100A8, APBB1IP, MRPL43, JMJD1C, UFL1, CEBPB, AUP1, ZNF148, RPL23, SEC61G, GPATCH8, PPDPF, CTDSP1, DCAF8, NAA16, H4C3, RSF1, TIA1, GUK1, STX17, RPS3, RAD23B, RAD21, CHD4, BTF3L4, DIP2A, PPP2R5E, SLC38A1, ECHDC1, RPL19, USP15, CELF1, FUS, MACROH2A1, RPL39, TMEM248, XRN1, CHCHD7, CCL5, RPS21, DNAJC4, RPS11, KHDRBS1, SATB1, SH3KBP1, FLNA, KAT6B, ERCC5, CITED2, BNIP3L, ALDOA, CDC42, PTGER2, TMX1, MYC, MAP7D1, FOXP1, SBNO1, IL32, G3BP1, RCN2, ZFP36L2, H2AZ2, RPL27A, POU2F2, AAK1, CHMP7, SYNRG, KAT6A, SRSF4, HNRNPH1, SPCS3, IL7R, ANAPC13, G3BP2, IFITM2, DCAF7, DENND2D, WTAP, BLOC1S4, KAT8, RORA, PRKACB, FAM13B, HDAC1, HNRNPD, LUC7L3, UBE3A, ATP6AP2, PIK3R1, SRSF9, ROCK1, MTR, PRPF38B, TXNIP, RPS2, EMD, STAT3, DDIT4, CNOT7, NSA2, CCDC69, SMARCA4, AKIRIN1, TMEM259, INO80E, PDE3B, LYZ, STARD7, CD52, CHD2, SPTAN1, ANP32E, SOD1, NUP210, PCMTD1, RBM14, CD96, SYNCRIP, UBAC2, WDR33, POLR2J3, CD3G, GRB2, LYPLA1, ZNF91, SPSB3, HNRNPA2B1, RGCC, ZNF207, UBA2, FRYL, PPP2CA, MDH2, TAF3, XRN2, USP22, SF3A2, RNF213, CASP4, JAK1, ATP8A1, PPP2R2A, EIF5B, PPP4R3B, RBCK1, LRBA, KLRC4, VPS4B, ARHGDIA, PPM1B, UBXN1, PTPRA, ZNHIT1, CCDC88C, UBE2B, TCF25, DDX18, PPP4R2, POLR2L, BDP1, SMCHD1, PSME2, PPP3CC, MYDGF, DNMT1, RBBP6, BPTF, NPAT, LY6E, POLE4, SERPINB9, IFI6, HNRNPA3, CREBRF, DENR, PPP1R2, ISG20, GTF2I, RNF115, PRDX6, PAPOLA, PURA, SCML4, DHRS7, NFKBIZ, KRAS, RPL29, GNG10, CD99, AASDHPPT, CYFIP2, UBE2G2, ASF1A, ARL6IP1, CDC42SE2, BCL11B, CCND2, ZNF24, TMEM106B, DIAPH1, TOP1, ITFG2, ATAD1, EVI2A, REL, DUSP1, ADD1, VPS35, TERF2IP, THEMIS, COX7C, SNRPN, GOLPH3, ATM, GPR174, RBM6, RNPC3, DBI, BZW1, IVNS1ABP, YTHDC1, GATAD2B, WSB1, NCF1, SPN, MZT2A, TAOK3, ROMO1, MARCKSL1, TRA2A, LMBR1, ACTN1, CNST, CAPN7, MRPL54, TNKS2, LBR, NDFIP1, PASK, SERINC5, USP14, PAFAH1B1, RPL37, IKZF3, RASA2, LMBRD1, TMEM258, GLUD1, PHYKPL, BIRC6, IL6ST, PABPN1, MKRN1, RPL8, UBTF, SRSF8, SNRPE, KXD1, MCM3AP, MRPL42, SRRM1, EIF3A, SRSF10, RBM27, ADD3, NIN, YLPM1, NIPBL, SRSF2, RBM5, SAT1, SMARCA2, UHMK1, CAPZA1, STK26, MDM4, ABCE1, RNF11, RPS27, WAC, LONP2, USP33, ILF3, CAMK4, SP140L, SREK1, AKAP13, SEC63, GON4L, RCAN3, HNRNPUL1, NDE1, RBBP4, TNRC6C, ZKSCAN1, NUMA1, PSIP1, RUNX2, WAS, HNRNPU, ACTR2, RAN, LRRN3, COX5A, RPS10-NUDT3, TMED4, BRD2, CAND1, IL17RA, PSMA4, IL27RA, PCSK7, CHORDC1, KLF12, FLI1, MZT2B, HSPA9, TMEM165, MACF1, ELF1, KTN1, SENP6, ATP1A1, MTERF4, TRNT1, EIF3G, S1PR4, CDC40, SUPT20H, PET100, IMPDH2, DNAJA1, TRIP11, ANKHD1, RANBP2, CMPK1, MOB4, ARID4B, ANKRD44, JAK3, OSBPL8, SFXN1, ZFP36, NOP10, SMARCC2, PMF1, LENG8, MRPS12, VCP, DYNC1H1, RAB14, PRKCH, ZFAND6, PNISR, FXYD5, TTC3, RAB5A, ZC3HAV1, SFPQ, FKBP8, ZC3H13, MT-ND1, EBPL, RTF1, UTP23, ZBTB20, LAPTM4A, CEP350, CD46, CISH, SECISBP2, PRRC2B, ATRX, SMC1A, EAPP, UQCRC1, NRDC, GAPDH, RANBP1, NSD1, DNAJA2, AKTIP, KMT2A, DPYD, RPL13A, MSL3, STRAP, AKAP9, C16orf54, BIRC2, CBLB, ALKBH7, CCAR1, CD74, TGOLN2, PIK3CD, ARHGEF6, SNRNP70, ARHGAP30, SMARCC1, WASF2, SEC62, CHD1, MT-ND3, RTN4, ABLIM1, MRPS5, ARF6, SMAP2, EPC1, RNMT, TAF10, PLEKHA1, PHIP, ANXA1, PAK2, ITM2B, CPNE3, ITGA6, ACTR3, KMT2E, NAP1L4, N4BP2L2, RNF125, TSPYL1, ERAP2, SF3B1, SRPRA, HP1BP3, VPS13C, UBE2L6, ETS1, DYNLL1, NAP1L1, TRIM56, TAF15, PNN, HSP90AA1, SORL1, SLC7A6, TRIM44, HUWE1, S100A9, PPP6C, PJA2, CIRBP, TRAT1, NDUFB1, UPP1, RBMS1, DHX36, PUM1, PTBP3, STMN1, BACH2, NUDT2, RSRP1, GYPC, PPP1CC, PSME1, RPL14, SP3, SUN2, IFITM1, LARS1, IKZF1, ARF4, ZMYM2, HSPH1, NUP50, URM1, TC2N, PNRC1, ZNF493, PSMC6, FTH1, TMEM263, RPS26, RPS28, YBX1, CD164, HLA-B, ZBTB25, PTP4A2, MIER1, SMG1, KDM4C, CREBZF, HIGD2A, GLG1, UBQLN2, SPG7, CLTB, ITSN2, LSM14A, KDM5A, FBXO21, LUC7L2, ACAP1, DR1, SF3B4, FMNL1, NR3C1, FGFR1OP2, PIM1, MT-ND6, SLC75A1, STK38, ANKRD10, R3HDM4, YIPF4, STX16, SH2D2A, RASGRP1, ATXN7, SSH2, HERC1, TAGLN2, BAX, ITK, RB1CC1, SRRM2, MYLIP, CCNH, PRDM2, CLEC2D, RPL7A, RRP1B, KIF2A, BCLAF1, GNAS, TPP2, BRWD1, CRIP1, HIF1A, UCP2, WAPL, PHF3, ZNF302, RPL7, RBBP7, TAX1BP1, PPM1K, PRKDC, MTDH, EIF5A, INPP4A, CNOT8, FNBP1, PCBP1, ELAVL1, CLIC1, NCKAP1L, CDK12, PPP2R5C, ADAR, PHF20L1, SH3BGRL3, TEX264, PRMT2, MAN1A2, KPNB1, TXK, STUB1, SNX3, SETD5, FKBP5, GOPC, STK17A, SPTBN1, S100A11, S100A4, SEC22B, NUCKS1, MAML2, FAM133B, GOLGA4, TMEM179B, PAG1, H3-3B, DENND4C, EML4, MT1X, HERPUD2, SRPK1, UBQLN1, CYLD, CHURC1, APRT, ZNF292, HDAC2, KRT10, PRPF40A, PTPN4, TLE4, SCAF11, KMT2C, AKNA, PLP2, PARP8, RBL2, NEMF, TTC14, RBM33
Column: 41514_2024_185_MOESM8_ESM.xlsx-CD8_Tn-name

Genes (92): DDX17, ACTR2, TKT, FCN1, CALHM2, SNX3, GSTP1, PTPRC, NAP1L1, GLIPR1, NDUFA13, EID1, SERF2, TIMP1, PCBP2, RNASEK, KLF6, BBLN, RPS9, LAPTM5, RPLP1, PPA1, CTSD, ARF6, S100A11, SRP14, CD48, GAPDH, RPL23, NBPF14, HLA-DQA1, RPL38, PPDPF, HLA-DQA2, MYL6, S100A10, IL10RA, GUK1, RPL6, MT-ND3, S100A6, LGALS1, IFI30, ARPC1B, RPL19, BLVRB, WAS, YBX1, FTH1, HLA-DRA, ROCK1, YIF1B, MT-CO1, VAMP8, CYBA, CLIC1, SHISA5, MT2A, RPL29, SAMHD1, LY6E, BACC1, RPL18A, TTC3, RPS2, HLA-C, HLA-DRB5, NFKBIA, OAZ1, ID2, ATP6V1F, EIF2S3, FTL, COX6A1, CAPG, TMSB10, TSPO, MT-ATP8, RPL21, SFPQ, IFITM3, PSME2, RPS29, HNRNPA2B1, COX4I1, RPL8, TXNIP, PNRC1, RPL13A, RTN4, CDC37, SON
Column: 41514_2024_185_MOESM8_ESM.xlsx-DC-name

Genes (514): SPTAN1, MYBL1, ZC3HAV1, RHOC, HNRNPH1, TMBIM4, HNRNPA2B1, MT-ATP8, MANF, ARAP2, FUBP1, SAMHD1, C16orf54, DDB1, NIPBL, MACROH2A1, SAT1, ARPC5, FTH1, PSMA4, COTL1, ZBTB16, KPNB1, GRB2, CD5, PCBP2, PLAC8, PUM1, PPP1R2, ZRANB2, PRKDC, MTPN, SMCHD1, HSP90AA1, DYNLL1, IFI16, CLEC2D, ARHGAP30, DUSP2, SSB, SENP6, MAPRE2, ZNF302, AASDHPPT, TMED4, WNK1, HNRNPA3, IER2, USP4, CCT2, RPL5, PDE7A, RNF213, SFPQ, AFF4, RAB7A, SETD5, GAPDH, VPS13C, STK4, EEF1D, RBM39, RAD23B, ADSS2, HSP90B1, BCL11B, CCT7, ZBTB7A, CFL1, CCNL1, CNN2, EIF5A, MPHOSPH8, YWHAZ, SLFN5, PRPF38B, JMJD1C, HSP90AB1, PPDPF, CHURC1, GUK1, FUS, RPL41, DDX17, TMEM106B, RBBP4, NCOR1, RPL19, KDSR, ACAP1, TPR, POLR2L, S100A9, CTSA, ADD3, IDI1, FNBP4, ILF3, RPL27A, RPS6KA3, APOL6, ICAM2, RTN4, RSF1, STAT3, CANX, TTC3, DHX36, BTG2, TYROBP, OGT, TUBA1B, GSTP1, BPTF, NCKAP1L, ACTB, ZNF292, SCAF11, ASH1L, TUBB, H4C3, VPS35, TGOLN2, PHF3, HLA-B, GBP5, PRRC2C, SYNRG, ANKRD44, AKAP9, MBNL1, CD164, TAF1D, WAPL, PPM1G, LMAN1, HDAC1, CXCR4, AKIRIN1, HNRNPR, GHITM, GIMAP6, CYBA, CD52, DCAF7, JAK1, PTPN1, KMT2C, ANXA1, IFITM3, CST7, INPP4A, SRRM2, KLF6, WDR1, TCF25, UBC, NUCKS1, PAG1, SLAMF1, HSPD1, PPP4R3B, MACF1, TKT, S1PR1, MYADM, EIF4A1, FERMT3, PRPF8, RPS20, RPL6, SET, PRMT2, TLN1, LENG8, SRSF11, RPS26, POLR3GL, CREB1, HSPA5, GIMAP2, GIMAP7, U2SURP, ATP2B1, TMC8, FKBP1A, CD3G, EIF3A, SMG1, NUCLEOLIN, PHF14, SH2D2A, TNFAIP3, COPA, DOCK8, HMGB1, LUC7L2, CD48, CCDC88C, RPN1, PCSK7, WTAP, PNP, MYLIP, SNX3, KHDRBS1, ENY2, SEC61G, CASP4, YWHAH, RPN2, PCF11, RBBP6, VPS26B, HCST, UBE3A, TSPO, ATRX, ARPC4, TAF15, PUM2, IDS, UHMK1, ABLIM1, TAX1BP1, PRDX2, H3-3A, KLRD1, FMNL1, LUC7L3, YME1L1, MT-ND1, PAK2, PNN, EIF4G2, MOB4, ROCK1, IQGAP2, BCAP31, TSPYL1, VAMP2, SH3BP5, LBH, TMX4, NFATC2, GRAP2, STUB1, MT2A, RPL38, ARL6IP1, TGFBR2, ODF2L, BRD2, NR3C1, PPP2R5C, YY1, HNRNPL, EIF2S3, N4BP2L2, RBMS1, VHL, AHNAK, CAST, DCK, SRPRA, DYNC1H1, PYHIN1, NDUFS6, SPSB3, PLEKHF1, IL7R, GIMAP1, RAD21, CTDSP1, APOBEC3G, CDC42SE1, SPCS3, MATK, RBL2, HNRNPUL1, SMDT1, APPL1, KLF12, GLIPR1, HOPX, TMEM258, TUBA1A, FNBP1, IFITM2, SMARCC1, ITSN2, EOMES, ITK, CTSS, DUSP1, SH3KBP1, NACA, ARHGAP25, TMEM165, PNISR, CAP1, MT-ND4L, PSENEN, CDC25B, HNRNPAB, LCP1, MT1X, PAPOLA, BZW1, MCL1, GLG1, PTPRCAP, SKAP1, LGALS3, PPP1R18, NCR3, RPL23, TNIK, CEP350, SRSF4, KLRG1, EMP3, TERF2IP, SYNE2, CD47, NUTF2, CD96, SEC31A, ACAP2, FLI1, DIAPH1, PTPRC, CAPZA1, SRSF2, BIN1, RPLP0, COPB1, VCP, OGFR, CCNH, ARGLU1, MTG1, RPL13A, DIP2A, UCP2, MSN, UBL5, CEBPD, RPS17, MT-ND3, S1PR4, PHYKPL, TRAF3IP3, SATB1, LNPEP, GPR171, ITGA4, LAPTM4A, CDK17, LST1, PNRC1, MYCBP2, SLC2A3, ADAR, HLA-DPA1, YTHDC1, ACTR2, CFAP97, KRI1, WSB1, POLR2J3, CDC40, SNX6, SRP9, STK17A, HELZ, IKZF1, CHD2, KRT10, GCC2, ERAP2, PDCD6IP, NEMF, TAF7, IQGAP1, CITED2, NDFIP1, GPR183, PLEK, TPT1, TTC14, PPP1CA, RPL14, EML4, RPS10-NUDT3, ESYT1, G3BP1, GADD45B, CELF2, APBB1IP, MTDH, RBM25, ANXA6, XRN2, RORA, GPBP1, CCT4, KDM5A, IVNS1ABP, NOSIP, XRCC5, PGK1, CCR2, TNKS2, RAB29, ST3GAL1, AAK1, FNTA, CHD9, KMT2A, ITGAL, RPS2, NAP1L1, ATM, SPN, OSTF1, C19orf53, ELF1, AKAP13, AP1S2, ACTN4, B4GALT1, BAZ1B, PTGDR, NSA2, USP34, SETX, FAM107B, CD53, CELF1, ERH, CCAR1, DDIT4, SON, EPC1, HNRNPU, MYH9, IMP3, SERINC1, MYO1F, SF3B1, ERGIC2, ATP2B4, ARHGAP15, WDR82, SMARCC2, UTRN, RPL36AL, UBXN1, TACC1, IKZF3, CDC42, LCP2, PPP1R15A, CRIP1, NAA10, RSRP1, UBTF, CYFIP2, STOM, DDX24, MZT2A, LRRFIP1, KLRK1, H2AZ2, TNRC6B, DDX21, XBP1, ANP32E, KTN1, NKTR, FXYD5, EPRS1, RAP2B, COX6B1, STK10, NIN, CNOT7, ARF6, PPP2CA, CD40LG, CLK1, XPO1, TC2N, SYNE1, ACTR3, TMED2, DDX18, RPS4X, TLE4, FOXP1, NASP, REL, TMEM123, LPIN2, TMOD3, RAB14, LYZ, SRSF1, UBXN4, RPS29, TXNIP, PPP1CB, SF1
Column: 41514_2024_185_MOESM8_ESM.xlsx-MAIT-name

Paper: PMC11606963 (part 17 of 27)
